Paper: PMC5890262
Source: Rummagene, which extracts columns of genes from supplementary tables. Genes are given as human symbols even where the study used another organism, and not in the table's order.

Column: 41598_2018_23074_MOESM1_ESM.docx-0-Nearest_Gene
Caption: null distribution, due to strong associations observed for MetS in GWAS studies (Supplementary Figure **S1**)  Supplementary Materials
Genes (12): CETP, MYL2, APOA4, APOA5, SIK3, LPL, GCKR, CCDC63, ZPR1, APOC1, BUD13, HECTD4

Column: 41598_2018_23074_MOESM1_ESM.docx-1-Nearest_Gene
Caption: null distribution, due to strong associations observed for MetS in GWAS studies (Supplementary Figure **S1**)  Supplementary Materials
Genes (9): APOA5, BUD13, MYL2, CCDC63, LPL, APOA4, LIPC, ZPR1, CETP

Column: 41598_2018_23074_MOESM1_ESM.docx-3-Gene
Caption: null distribution, due to strong associations observed for MetS in GWAS studies (Supplementary Figure **S1**)  Supplementary Materials
Genes (20): CRISP1, ATOH1, SH2B1, TYRP1, ABCA6, AHCTF1, PRAG1, TOB2, HLA-DRB1, PRPF6, MTRR, CETP, ZFP2, PEG10, DLK1, HERC4, SIRAL2, CGRRF1, G6PC2, TOP1MT
